Source: Rummagene, which extracts columns of genes from supplementary tables. Genes are given as human symbols even where the study used another organism, and not in the table's order.

Genes (15): ACTB, ACTN4, CAPZB, CD2AP, DSTN, FLNA, FLNB, INF2, IQGAP1, MYH10, MYH9, MYL6, PDLIM1, SLC7A11, TLN1
Column: jir-17-2757.nxml-Table_1-Gene

Paper: PMC11088416
